Gene lists read by software from the paper's tables and supplementary files (Rummagene). Names were converted to human gene symbols, whatever the organism studied; row order is not kept.

Genes (26): CD200 CD244 CD27 CD274 CD276 CD40 CD44 CD48 CD70 CTLA4 HHLA2 LAG3 LAIR1 LGALS9 NRP1 PDCD1 TIGIT TMIGD2 TNFRSF18 TNFRSF4 TNFRSF8 TNFRSF9 TNFSF14 TNFSF15 TNFSF4 TNFSF9
Column: 3669296.f7.docx-0-Gene
Caption: The correlation between immune checkpoints and NUDT1 expression level  Click here for additional data file

Genes (149): ACADSB ADRM1 ANAPC11 AP1G1 AP2S1 APOOL ARHGEF12 ARPC4 ATP5MC2 AURKB BANF1 BBLN BCL2L12 BIRC5 BOP1 BRAT1 BRMS1 C19orf53 CCDC186 CCM2 CDC20 CDK5 CENPM CENPW CFL1 CHIC1 CHLSN CLTB COPS6 DGUOK DNAJC16 DNAJC27 DNTTIP1 DRAP1 DTX2 DTYMK EIF5A ELOB ELOF1 ENPP4 EPB41L5 FAM174C FBXO3 FNBP1L GADD45GIP1 GFUS GPX1 H2AX HSPA4L HSPB1 ITPA JOSD2 JPT1 LAGE3 LAMTOR2 LAMTOR4 LGALS1 LIFR LSM7 MAP2K2 MAPK8 MEGF9 METTL14 MIIP MRPS34 MYBL2 MYDGF MYO6 MYO9A NME1 NOC4L NPM3 NSUN5 PAFAH1B3 PCCA PDAP1 PGLS PIK3C2A PKN2 POC1A POLR2J POP7 PPM1A PPP1R14B PRKAA2 PRPF31 PSMB3 PSMD13 PSMG3 PTAR1 PTTG1 PYCARD RAB11FIP2 RALY RAPGEF2 RNF38 ROMO1 RPL13 RPL13A RPL27A RPL28 RPL29 RPL36 RPL37 RPL38 RPLP1 RPLP2 RPS15 RPS19 RPS2 RPS20 RPUSD1 RUVBL2 SAC3D1 SAMD1 SBF2 SEC24B SECISBP2L SEM1 SESTD1 SH3BGRL3 SLC52A2 SLK SNRPA SNRPB SNRPD2 SNRPF SPC24 SPOPL SRM STX10 TBCB TFPT TMSB10 TMUB1 TSPO TWF2 UBA52 UBE2C UBE2S USP12 VWA8 WDFY3 YIF1B ZBTB44 ZC3H12C ZMYND11 ZNF787 ZNHIT1
Column: 3669296.f2.docx-0-Gene
Caption: List of coexpression genes with NUDT1  Click here for additional data file

Paper: PMC9808898
